Paper: PMC13579322
Source: Rummagene, which extracts columns of genes from supplementary tables. Genes are given as human symbols even where the study used another organism, and not in the table's order.

Column: mmc1.xlsx-Sheet1-Supplementary_Data_file_1_UniCox-TCGA
Genes (59): TLR10, PHACTR1, BTK, DPYSL2, RGS13, FCRL5, RNASET2, DLC1, DDIT4, BACE2, FCER1A, TMPO, BIN2, CPA3, CD33, RASSF5, PLCG2, SFTPB, PMAIP1, MAOB, PPIF, PYGL, P2RY14, CD247, P2RX1, SLC18A2, ISG15, CDA, DSC2, NEDD9, MS4A2, SPIB, ARHGEF6, CTSG, LTC4S, HSPE1, ARHGEF3, ADRB2, SYNE1, ADAM12, RAB27B, HDC, CD300LF, CTLA4, SIGLEC6, PAQR5, LBR, RNASE1, CLEC12A, SPATA13, TUBA1C, FGD2, TUBA4A, TPI1, GRAP2, JUP, BEX4, AKAP12, GMPR

Column: mmc2.xlsx-Sheet1-Supplementary_Data_file_2_Prognostic_model_genes
Genes (15): RAB27B, BEX4, DDIT4, CTLA4, RNASET2, ADAM12, P2RX1, SPATA13, SFTPB, AKAP12, ISG15, PYGL, ARHGEF3, LBR, TPI1
